Paper: PMC9403720
Gene lists read by software from the paper's tables and supplementary files (Rummagene). Names were converted to human gene symbols, whatever the organism studied; row order is not kept.

Column: DataSheet1.docx-2-Gene
Caption: Click here for additional data file
Genes (23): AICDA, CDK5, AURKB, TRDMT1, TOX2, MTA2, BUB1, INO80B, KDM3A, MAPKAPK3, ZBTB16, NEK6, ZBTB7C, TOP2A, CHEK1, CBX7, TDRD5, TP53, GADD45B, PCGF5, PKM, SNAI2, JAK2
